Paper: PMC8261504 (part 22 of 183)
Source: Rummagene, which extracts columns of genes from supplementary tables. Genes are given as human symbols even where the study used another organism, and not in the table's order.

Column: ADVS-8-2101458-s013.xlsx-S_Table_8_3_GSE21032-Unnamed_34
Caption: Supporting Table 8.3  Click here for additional data file
Genes (2150): AAAS, AARS1, ABCA1, ABCA2, ABCA7, ABCB1, ABCC1, ABCC8, ABCD2, ABCG1, ABCG2, ABCG4, ABCG5, ABHD14B, ABI2, ABO, ABR, ABRACL, ACADSB, ACAN, ACAP2, ACBD3, ACD, ACER2, ACHE, ACKR1, ACSL1, ACSL6, ACSM3, ACTA1, ACTMAP, ACTN1, ACTN2, ACTN4, ACTR2, ADA, ADAM12, ADAM19, ADAM8, ADAMTS12, ADCY2, ADCY8, ADCY9, ADD1, ADD2, ADD3, ADGRF1, ADGRV1, ADH5, ADORA1, ADORA2B, ADRB2, AGER, AGO2, AGPAT5, AGT, AGTR1, AIMP1, AK3, AK4, AKAP12, AKAP8, AKAP9, AKR1B1, AKR1C3, AKT1, AKT2, AKT3, AKTIP, ALAS1, ALDH1A1, ALDH1B1, ALDH1L1, ALDH2, ALDH3A2, ALDH3B2, ALDH4A1, ALDH9A1, ALDOA, ALDOC, ALG11, AMACR, AMD1, AMDHD1, AMIGO2, AMN, AMPD3, AMT, ANAPC11, ANAPC15, ANK3, ANKRD1, ANKRD26, ANTXR1, ANXA13, AP2A1, AP2A2, AP2S1, APBA3, APBB1, APIP, APOC2, APOD, APOE, APOL6, AQP2, AQP3, AQP4, ARAP1, AREG, ARF1, ARF4, ARF6, ARHGAP33, ARHGAP35, ARHGAP45, ARHGEF18, ARHGEF3, ARHGEF6, ARL17A, ARL4A, ARL4C, ARL6IP1, ARL6IP5, ARMC9, ARNT, ARPC2, ARRB2, ARRDC2, ASAP2, ASB6, ASB9, ASCL1, ASCL2, ASNS, ASRGL1, ASS1, ASTE1, ATF1, ATF3, ATG4A, ATM, ATP10D, ATP11C, ATP13A3, ATP1B1, ATP5F1C, ATP5MC2, ATP5MC3, ATP5MF, ATP5MG, ATP6AP1, ATP6V0A4, ATP6V0C, ATP6V0D1, ATP6V1B2, ATP6V1C2, ATP6V1G1, ATP8A1, ATP8A2, ATR, ATRN, ATXN1, AURKA, AXIN1, AZIN1, B2M, B3GAT1, B3GNT5, B4GALT1, B4GALT2, B4GALT4, BACH2, BAD, BAG6, BAK1, BAMBI, BARD1, BASP1, BBC3, BBLN, BCAP29, BCAR3, BCKDHA, BCL11A, BCL2A1, BCL2L1, BCL7B, BCR, BCS1L, BEND5, BHLHE22, BIRC2, BIRC5, BLK, BLOC1S3, BMI1, BMP5, BMP8A, BMPR1B, BNIP3, BNIP3L, BORCS8, BPHL, BPI, BPIFA1, BPNT2, BRAF, BRCA1, BRINP3, BRIP1, BRWD1, BSCL2, BTBD3, BTG2, BTK, BTLA, BTN3A3, BUB1B, BUB3, BYSL, BZW2, C11orf58, C12orf57, C14orf119, C1QB, C1QTNF6, C1S, C1orf116, C2CD3, C2CD4A, C3, C3AR1, C6, C7, C9orf40, CA10, CA2, CA4, CA6, CABIN1, CABYR, CACNA1C, CACNA1I, CACNA2D1, CACNB3, CADM1, CALCOCO1, CALD1, CALHM6, CALM2, CAMK1, CAMK2A, CAMK2D, CAMK2G, CAMK4, CAMKK1, CAMP, CANX, CAPG, CAPN3, CARD10, CARD9, CASP1, CASP3, CASP4, CASP5, CASP7, CASP8AP2, CASP9, CAT, CAV1, CAV2, CAVIN1, CAVIN2, CBFB, CBL, CBLB, CBR3, CBR4, CBS, CBX1, CBX5, CCDC12, CCDC121, CCDC191, CCDC69, CCDC71L, CCDC88A, CCDC97, CCHCR1, CCL14, CCL16, CCL19, CCL20, CCL28, CCL3, CCL7, CCN1, CCN5, CCNA2, CCND3, CCNE2, CCNF, CCNG1, CCNG2, CCNJ, CCNJL, CCNO, CCNT1, CCPG1, CCR1, CCR4, CCR5, CCT4, CCT5, CCT7, CD14, CD151, CD24, CD247, CD274, CD302, CD34, CD4, CD44, CD52, CD59, CD74, CD79A, CD79B, CD81, CD86, CD8A, CD8B, CD9, CDC20, CDC25A, CDC25B, CDC25C, CDC27, CDC34, CDC42EP2, CDC50A, CDC6, CDCA2, CDCA3, CDH1, CDK11A, CDK2, CDK4, CDV3, CEBPB, CEBPZ, CENPA, CENPB, CENPF, CENPN, CENPP, CENPT, CENPU, CEP250, CEP55, CEP70, CEP89, CES2, CFAP57, CFAP97D1, CFLAR, CH25H, CHAC1, CHAC2, CHCHD10, CHCHD5, CHD1L, CHEK1, CHGB, CHI3L1, CHLSN, CHMP4C, CHN1, CHN2, CHORDC1, CHRM3, CHRNA6, CHRNB2, CHST1, CHST2, CHSY3, CHTF8, CHUK, CIBAR1, CIDEC, CKAP4, CKS2, CLCA2, CLCN2, CLCN4, CLDN15, CLDN2, CLEC2D, CLEC4E, CLIC1, CLIC3, CLIC4, CLIP1, CLK1, CLN3, CLTC, CLTCL1, CLU, CMC4, CMTM4, CNIH1, CNOT2, CNOT4, CNOT7, CNOT9, COA1, COA3, COA7, COBLL1, COL10A1, COL11A1, COL11A2, COL4A1, COL4A2, COL4A4, COL4A5, COL5A1, COL6A1, COL6A2, COL8A1, COP1, COPS2, COPS7A, COPZ2, COQ2, CORO2A, COX11, COX5A, COX6A2, COX6C, COX7B, COX7C, COX8C, COXFA4L3, CPD, CPNE3, CPSF2, CPSF6, CR2, CREB1, CREB5, CREBBP, CREM, CRH, CRHR2, CRK, CRKL, CRYAB, CSAD, CSE1L, CSF1, CSF2, CSF2RB, CSGALNACT1, CSK, CSN3, CSNK1D, CSNK1E, CSNK1G1, CSNK1G2, CSRNP1, CSRP1, CSRP2, CST3, CST6, CSTB, CSTF1, CSTF3, CSTPP1, CT45A5, CTBP1, CTBP2, CTC1, CTCF, CTH, CTHRC1, CTLA4, CTNNA1, CTNNA2, CTNNBIP1, CTNS, CTPS1, CTSA, CTSL, CTSO, CTSS, CTSW, CTTN, CTXN1, CX3CR1, CXCL10, CXCL12, CXCL14, CXCL2, CXCL3, CXCL8, CXCL9, CXCR4, CYBA, CYBB, CYCS, CYFIP2, CYGB, CYLD, CYP11A1, CYP1B1, CYP24A1, CYP2A13, CYP2C19, CYP2S1, CYP2W1, CYP3A4, CYP3A7, CYP4A11, CYRIA, CYTH1, CYTH3, DACH1, DAG1, DAPK2, DAZ4, DAZL, DBI, DBP, DCAF1, DCAF4, DCAKD, DCBLD1, DCLK1, DCTN1, DCTN2, DDAH1, DDC, DDHD2, DDIT4, DDOST, DDX17, DDX39A, DDX60, DDX60L, DEFB1, DEFB123, DEFB132, DEGS1, DENND4C, DEPP1, DERL1, DFFB, DGCR2, DGKA, DGKB, DHRS3, DIABLO, DIPK2A, DKC1, DKK1, DLC1, DLGAP5, DLL3, DMAC2, DMKN, DNAJB1, DNAJB5, DNAJB9, DNM1, DNM2, DNM3, DNMBP, DOCK4, DOCK6, DOHH, DPH2, DPM1, DPM3, DPT, DRC4, DSC3, DSCAM, DSP, DST, DTX2, DUSP1, DUSP10, DUSP2, DUSP4, DUSP6, DYNC1I1, DYNC1LI1, DYNC1LI2, DYNLT1, E2F2, E4F1, EAPP, EBF3, ECM1, ECT2, EDF1, EDNRA, EEF1A1, EEF1AKMT3, EEF1G, EEF2, EFNA2, EFNA5, EFNB1, EFNB2, EFNB3, EGFR, EGLN3, EGR1, EGR3, EHHADH, EIF1B, EIF2AK2, EIF2S1, EIF3B, EIF3E, EIF3L, EIF4A1, EIF4E, EIF4G1, ELANE, ELAPOR1, ELAVL1, ELF4, ELK1, ELL2, ELMO1, ELMO2, ELOA, ELOVL1, ELOVL5, EMP1, EMP2, EMP3, ENO1, ENO2, ENPP1, ENPP2, ENTPD6, ENTPD8, ENTREP3, EPB41L3, EPHA5, EPRS1, ERBB2, ERBB3, ERBB4, ERCC1, ERCC2, EREG, ERG, ESR1, ESYT2, ETS1, ETS2, ETV4, EVA1B, EVX1, EXOC1, EXOC3, EXTL3, F13A1, F2RL1, F2RL3, FAABTP, FABP5, FAM117A, FAM131A, FAM13A, FAM13B, FAM204A, FAM209A, FAM241A, FAM81A, FANCA, FANCB, FANCI, FASLG, FASN, FBP2, FBXO11, FBXW11, FBXW2, FBXW7, FCER1G, FCGR2B, FCGR3A, FCHSD2, FECH, FEM1C, FEN1, FERMT2, FFAR2, FGD4, FGF17, FGF20, FGF4, FGF5, FGFBP1, FGFR1, FGFR2, FGFR4, FHL1, FIG4, FKBP11, FKBP3, FLNC, FLT1, FLT3, FLT3LG, FLVCR1, FLVCR2, FMO5, FNTA, FOS, FOXD3, FOXE1, FOXJ1, FOXM1, FOXO3, FRAT2, FRMD4B, FRY, FRZB, FTH1, FTO, FUT7, FUT8, FUT9, FXR2, FXYD5, FYN, FZD2, FZD6, FZD7, G6PC1, G6PC3, GAB1, GAB2, GABPB1, GABRA6, GAD1, GADD45A, GADD45B, GADD45G, GALK1, GALNS, GALNT1, GALNT13, GALNTL6, GAP43, GAPDH, GAS2, GAS2L2, GAS6, GATA3, GBA3, GBE1, GCDH, GCGR, GCNT2, GDI1, GFAP, GGH, GIT2, GJB1, GJB4, GLDN, GLG1, GLI3, GLIPR2, GLO1, GLOD4, GLRX, GLUL, GMDS, GMFG, GMNN, GMPS, GNA11, GNA15, GNAI1, GNAI2, GNAQ, GNAS, GNAZ, GNB3, GNB4, GNG12, GNG3, GNG7, GNPAT, GORAB, GORASP2, GOSR1, GP5, GPANK1, GPAT2, GPATCH8, GPC5, GPD1L, GPLD1, GPR135, GPR137, GPR155, GPR63, GPRC5A, GPT, GPX2, GRB14, GRB2, GRB7, GRIA1, GRIA2, GRIK2, GRIN2D, GRK2, GSK3A, GSTA2, GSTA3, GSTM1, GTF2B, GTF2F2, GTF2H2, GTF3C1, GUCD1, GUK1, GULP1, GYG1, H1-0, H1-10, H2AC18, H2AC6, H2AC7, H2AX, H2BC12, H2BC13, H2BC5, HACL2, HADH, HADHB, HARS2, HBA1, HBEGF, HCFC1R1, HDAC4, HDAC6, HELLS, HERPUD1, HES1, HEXB, HGF, HIC2, HIF1A, HIVEP1, HJURP, HK2, HK3, HLA-DPA1, HLA-DQA1, HLA-DQB1, HLA-E, HLA-G, HMGA1, HMGB1, HMGB2, HMGB3, HMGN1, HMMR, HMOX1, HNF1A, HNF4A, HNMT, HNRNPA3, HNRNPH3, HNRNPR, HOMER3, HOPX, HOXA10, HOXA11, HOXA7, HOXB3, HOXC6, HPN, HPRT1, HPS1, HRAS, HS3ST1, HSD11B1, HSD17B10, HSF4, HSPA12B, HSPA1A, HSPA1L, HSPA5, HSPA8, HSPB2, HSPB7, HSPB8, HSPD1, HSPE1, HSPH1, HTR1F, IBSP, ICAM1, ICAM2, ICAM4, ID1, ID3, IDE, IDH2, IDI1, IDO1, IDS, IFFO2, IFI27, IFI30, IFI35, IFI44, IFI6, IFIT1, IFIT2, IFIT3, IFNA10, IFNA7, IFNGR1, IFNGR2, IFT25, IGF2BP2, IGFBP3, IGFBP4, IGFBP7, IGSF21, IKBKB, IKBKE, IKZF1, IL10RA, IL10RB, IL13RA1, IL16, IL17RA, IL17RB, IL18, IL1A, IL1RAP, IL2, IL23A, IL24, IL27RA, IL2RB, IL4, IL4I1, IL6, IL6ST, IL7R, IMPA1, IMPA2, INHBB, INMT, INPPL1, INSM1, INSR, INTS7, IPCEF1, IPO5, IQSEC1, IRAK4, IRF1, IRF7, IRF8, ISG15, ISLR, ITGA3, ITGA7, ITGAL, ITGAV, ITGAX, ITGB1, ITGB2, ITGB4, ITGB5, ITIH1, ITIH5, ITM2B, ITM2C, ITPR3, JADE1, JAG1, JAG2, JAKMIP2, JAM2, JARID2, JUN, JUNB, JUND, KANK4, KAT2A, KCNG1, KCNJ15, KCNJ16, KCNJ3, KCNJ9, KCNK18, KCNK5, KCNMA1, KCNS3, KCNT1, KDELR2, KDM4B, KIAA0232, KIAA0408, KIF18A, KIFBP, KIFC1, KIR2DS2, KIR3DL1, KIT, KLHDC8A, KLHL13, KLHL24, KLHL42, KLK12, KLK2, KLK6, KLRC3, KMO, KMT2A, KPNA1, KPNA4, KRT19, KRT4, KRT80, KRTAP4-3, LAMA3, LAMA4, LAMB1, LAMC1, LARP4, LARP6, LAT2, LCK, LCN2, LCORL, LDHA, LDHAL6A, LDHB, LDLRAD4, LGALS1, LGALS3, LGR4, LHX2, LIF, LIG1, LILRA1, LIN28A, LIN37, LOX, LPCAT3, LPL, LRCH1, LRFN4, LRP6, LRRC17, LSR, LST1, LTBP1, LTBP3, LTBP4, LTF, LTV1, LUZP1, LXN, LY86, LY96, LYRM4, LYST, LZTR1, LZTS1, MAB21L1, MAFB, MAGEA3, MAGED2, MAK, MAML3, MANBAL, MAOA, MAOB, MAP1B, MAP2K1, MAP2K2, MAP2K4, MAP2K5, MAP2K6, MAP2K7, MAP3K1, MAP3K7, MAP3K8, MAP4K2, MAPK1, MAPK11, MAPK14, MAPK3, MAPK6, MAPK7, MAPK8, MAPKAPK2, MAPRE2, MAPT, MARVELD2, MASP1, MATN2, MBNL1, MCAT, MCL1, MCM10, MCM2, MCM3, MCOLN1, MDH2, MDK, MDM2, MECOM, MED1, MED15, MED19, MED21, MEF2C, MEF2D, METTL3, MEX3B, MEX3D, MFAP2, MFGE8, MGAT5B, MIA2, MIF, MINPP1, MKI67, MKNK2, MLH1, MMP10, MMP12, MMP14, MMP15, MMP7, MMP9, MMRN1, MNAT1, MNT, MOAP1, MOB3A, MOB3B, MORC3, MPO, MPP2, MPRIP, MRPL19, MRPL48, MRPS11, MS4A1, MSLN, MSN, MSR1, MT-ND1, MT-ND4L, MT1A, MT1E, MT1F, MT1X, MT2A, MTA1, MTA2, MTHFD2, MTMR1, MTOR, MTR, MTRES1, MTUS1, MTX2, MUC22, MVK, MXD4, MXRA5, MYBBP1A, MYC, MYCN, MYD88, MYH9, MYL2, MYL4, MYL9, MYO5A, MYOF, MYOM3, N4BP2L2, NAA50, NAB2, NABP1, NAGS, NAMPT, NAT1, NBN, NCAPH, NCBP2, NCF2, NCF4, NCOR1, NCOR2, NCR1, NDN, NDRG1, NDRG4, NDST1, NDUFA1, NDUFA2, NDUFAF8, NDUFS3, NEBL, NECTIN4, NEFM, NEIL2, NEK2, NELL2, NET1, NETO2, NEU1, NEU4, NEURL1, NEUROG2, NF1, NFATC3, NFIX, NFKB1, NFKB2, NFKBIA, NFKBIE, NFKBIZ, NFYB, NGF, NKD2, NKX2-1, NKX3-1, NLRC4, NMB, NME1, NME2, NNAT, NNT, NOA1, NOD2, NOL12, NOP53, NOP56, NOS2, NOTCH1, NOTCH4, NPEPPS, NPPA, NPR1, NPTN, NPTX2, NR1H3, NR2F2, NR4A1, NR4A3, NRBF2, NRBP2, NRG1, NRGN, NRK, NRXN1, NT5DC3, NTF3, NTN4, NTRK2, NUBP1, NUCKS1, NUCLEOLIN, NUDC, NUDT3, NUDT4, NUDT6, NUF2, NUP107, NUP155, NUP214, NUP35, NUP62, NUSAP1, OAS1, OASL, OCIAD2, ODC1, OLFM1, OR12D2, OR2AT4, OR2W3, OR4D2, ORC1, ORC3, ORC6, OSBPL1A, OSBPL3, OSR1, OTC, P2RX3, P3H2, PABPC1, PABPN1, PACSIN3, PAFAH1B1, PAG1, PAK1, PAK2, PAK3, PALM2AKAP2, PALMD, PANK4, PAPSS2, PARD6A, PARPBP, PARS2, PAWR, PAX2, PAX6, PBK, PBX1, PC, PCBD1, PCDH11X, PCDH8, PCDH9, PCDHA9, PCK1, PCK2, PCLAF, PCNA, PCSK1, PCSK1N, PCSK4, PCTP, PDCD10, PDE1C, PDE4DIP, PDE6A, PDE7A, PDGFB, PDGFC, PDGFD, PDGFRA, PDGFRL, PDIA4, PDIA6, PDK4, PDLIM4, PDP1, PDPK1, PDS5A, PDXP, PECAM1, PELI2, PENK, PER3, PEX11G, PEX19, PFAS, PFDN2, PFKFB2, PFKP, PFN1, PGD, PGP, PHB1, PHF14, PHGDH, PHKB, PHLDA1, PHLDA3, PHLPP1, PI4K2A, PI4KB, PIGB, PIGN, PIGR, PIK3CA, PIK3CB, PIK3R1, PIK3R2, PIK3R3, PIMREG, PIN1, PIP5K1A, PITPNB, PKIB, PKIG, PKLR, PKMYT1, PLA2G2A, PLA2G2C, PLA2G4A, PLA2G4B, PLA2G5, PLA2G6, PLA2G7, PLAC8, PLAU, PLCB3, PLCD4, PLCG1, PLCG2, PLD1, PLD4, PLEC, PLEKHB2, PLEKHG4, PLEKHS1, PLG, PLOD2, PLS3, PLTP, PMCH, PMP22, PNLIPRP1, PNN, PNRC1, PNRC2, PODNL1, POLA1, POLA2, POLD1, POLD2, POLD3, POLDIP2, POLE2, POLR1C, POLR2A, POLR2C, POLR2D, POLR2E, POLR2F, POLR2J, POLR2K, POLR2L, POLR3C, POLR3F, POM121, POMC, POSTN, POTED, POU2F3, POU3F4, POU6F1, PPA1, PPARA, PPARG, PPARGC1A, PPBP, PPFIA1, PPFIA4, PPIA, PPIL2, PPL, PPM1F, PPP1CA, PPP1CC, PPP1R14B, PPP1R15A, PPP1R3A, PPP2CA, PPP2R1A, PPP2R1B, PPP2R3A, PPP2R3B, PPP2R5C, PPP2R5D, PPP3CA, PPP4C, PRAG1, PRAME, PRC1, PRCP, PRDM14, PRDM2, PREX2, PRF1, PRIM1, PRKAB1, PRKACA, PRKACG, PRKAR2A, PRKAR2B, PRKCA, PRKCD, PRKCE, PRKCI, PRKCQ, PRKD3, PRKX, PRLR, PRNP, PROC, PROM2, PROS1, PRP4K, PRPS1, PRR15, PRR18, PRRC2C, PRSS1, PRSS16, PRSS2, PRSS23, PRSS8, PRXL2A, PSAT1, PSD4, PSG9, PSMA7, PSMB1, PSMB10, PSMB11, PSMB4, PSMB5, PSMB6, PSMB7, PSMB8, PSMB9, PSMC1, PSMC2, PSMC3, PSMC3IP, PSMC4, PSMC5, PSMC6, PSMD1, PSMD12, PSMD8, PTAFR, PTEN, PTGDR, PTGER3, PTGER4, PTGES, PTGES2, PTGFR, PTGIS, PTGS1, PTGS2, PTMA, PTP4A2, PTPN1, PTPN22, PTPN6, PTPRB, PTPRR, PTS, PUM3, PURA, PYGL, PYROXD1, R3HCC1L, RAB14, RAB2A, RAB3D, RAB4A, RAB5A, RABEP2, RAC1, RAC3, RAD51AP1, RAD51C, RAD52, RAF1, RAI2, RAMP3, RAP2C, RARA, RARB, RASA1, RASAL2, RASD1, RB1, RBBP4, RBBP7, RBBP8, RBL1, RBL2, RBM18, RBM26, RBM4, RBM47, RBP4, RCC1, RCOR1, REC8, RECK, RECQL, REEP1, RELA, RELB, REPS2, RERG, RETSAT, RFC4, RFC5, RFX4, RFXANK, RGN, RGS20, RGS6, RHBDD2, RHOA, RHOU, RIMBP3, RIN2, RIN3, RIT2, RMND1, RMND5A, RMND5B, RNASE2, RNASE6, RNASE7, RNASEH1, RNASEL, RND3, RNF125, RNF141, RNF208, RNF216, RNF38, ROBO1, ROBO3, RORA, RPA1, RPA3, RPAP1, RPE, RPF2, RPL11, RPL12, RPL13A, RPL23, RPL26L1, RPL31, RPL36, RPL39L, RPL4, RPL9, RPN1, RPP25, RPRD1A, RPRD2, RPS11, RPS12, RPS14, RPS17, RPS2, RPS23, RPS27A, RPS4Y1, RPS6KA1, RPS6KA3, RPS6KA4, RPS6KA6, RPS8, RPSA, RRAS, RRAS2, RRM2, RRP12, RRP1B, RSAD2, RSL1D1, RSU1, RTN4, RUFY3, RUSC2, RWDD3, RXYLT1, S100A2, S100A4, S100A6, S100A8, S100B, S100P, S1PR1, SAA1, SACM1L, SAMD15, SAPCD2, SAR1B, SARAF, SAT1, SATB1, SCAF1, SCAMP3, SCARB2, SCD, SCHIP1, SCNN1A, SCNN1G, SCRN1, SCUBE2, SDC1, SDC2, SDC3, SDC4, SEC23A, SEC31A, SEC61A1, SEC61G, SEC62, SEH1L, SEL1L3, SELENOP, SELENOW, SELL, SEMA3A, SEMA3B, SEMA4G, SERPINB1, SERPINC1, SERPINE1, SERPINH1, SERTAD1, SERTAD3, SETD1B, SF3A1, SF3A2, SFMBT1, SFN, SFRP2, SFRP4, SFTPB, SFXN2, SGK1, SH2B1, SH3BGRL2, SH3GL2, SH3KBP1, SHROOM3, SIAH2, SIGLEC5, SIRT3, SKAP2, SLA, SLAMF6, SLBP, SLC11A1, SLC14A2, SLC15A2, SLC15A3, SLC16A3, SLC16A6, SLC16A9, SLC17A3, SLC1A1, SLC1A2, SLC1A3, SLC1A4, SLC24A2, SLC25A1, SLC25A4, SLC25A45, SLC25A46, SLC25A53, SLC27A2, SLC27A4, SLC29A3, SLC2A1, SLC2A2, SLC30A5, SLC31A1, SLC34A1, SLC35A2, SLC35E2B, SLC35G1, SLC36A4, SLC38A1, SLC38A9, SLC39A8, SLC3A2, SLC40A1, SLC43A3, SLC44A3, SLC48A1, SLC4A8, SLC5A3, SLC60A1, SLC66A2, SLC6A2, SLC6A8, SLC71A2, SLC7A3, SLC7A5, SLC7A7, SLC9A2, SLCO2A1, SLCO4A1, SLIT2, SLITRK6, SLPI, SMAD1, SMAD3, SMAD4, SMAD5, SMARCA4, SMARCA5, SMIM19, SMOC2, SMPD3, SMS, SNRK, SNRNP200, SNRPB, SNX11, SNX6, SNX9, SOAT1, SOBP, SOCS2, SOD1, SOD2, SOD3, SORBS2, SORL1, SOS1, SOSTDC1, SOWAHC, SOX2, SOX4, SOX9, SP1, SP110, SPAG1, SPAG16, SPARC, SPATA2, SPHK1, SPINT1, SPINT2, SPMIP5, SPP1, SPRED2, SPRYD4, SQLE, SRC, SRPK1, SRPK3, SRSF10, SRSF11, SRSF5, SRSF7, SRSF8, SRSF9, SSB, SSR1, SSTR2, ST3GAL6, ST8SIA1, ST8SIA3, ST8SIA6, STAP1, STAR, STARD13, STAT1, STAT3, STAT5A, STC1, STC2, STIL, STK10, STK11, STK39, STMN1, STMP1, STX12, STX16, STX1A, STX4, STX5, STX6, STXBP2, SUCLA2, SUCLG2, SUSD4, SV2A, SYCP3, SYDE1, SYNE1, SYNGR2, SYNGR3, SYNJ2BP, SYT4, SYTL5, TACR3, TAF3, TAGLN, TAL2, TAOK2, TAP2, TARBP2, TAT, TAX1BP1, TAX1BP3, TBL1X, TBL1XR1, TBX3, TCF25, TCF3, TCF4, TCF7, TCF7L1, TCP1, TDG, TENT5A, TERF1, TERT, TFAP2B, TFAP2C, TFAP4, TFF3, TFPI, TFRC, TG, TGFA, TGFB1, TGFB3, TGFBR2, THBS1, THEM5, THOC1, TIAL1, TIAM1, TICAM1, TIGAR, TIMP2, TIMP3, TIPRL, TK1, TLE1, TLK2, TLR2, TLR4, TMA16, TMC6, TMED10, TMEFF1, TMEM14A, TMEM50A, TMOD3, TMPRSS11E, TMSB4X, TMTC2, TNF, TNFAIP2, TNFAIP3, TNFAIP6, TNFRSF10B, TNFRSF10D, TNFRSF18, TNFRSF1A, TNFRSF1B, TNFRSF21, TNFRSF25, TNFSF10, TNIP1, TNNT1, TNPO1, TNRC6A, TNS1, TNS3, TOB2, TOP2A, TOPBP1, TOX, TOX2, TP53, TP53BP2, TPI1, TPM1, TPM3, TPP1, TPP2, TPR, TPX2, TRA2B, TRAF1, TRAF2, TRAF3IP3, TRAF4, TRAF6, TRAFD1, TRAP1, TRIB1, TRIM24, TRIM31, TRIM44, TRIM8, TRIM9, TRIP10, TRMT1, TRMT10A, TSC1, TSC22D3, TSC22D4, TSEN15, TSPAN17, TSSC4, TUBA3D, TUBB, TUBB2A, TUBB2B, TUBB6, TUG1, TUT1, TWF1, TXK, TXN, TXNRD1, TYMS, UACA, UBC, UBE2B, UBE2E3, UBE2L6, UBE3A, UBTF, UCHL5, UCK2, UGCG, UGP2, UGT1A1, UGT1A8, UGT2A3, UGT2B11, UGT2B4, UHRF1, UHRF2, ULK2, UMOD, UMPS, UNC45A, UPP1, URI1, USP13, USP14, USP2, USP21, USP39, UVRAG, VAMP5, VARS1, VARS2, VASP, VCAN, VCL, VCP, VCX, VCX2, VDAC1, VDR, VGLL4, VMA21, VPREB3, VPS37D, VPS45, VPS4A, VSNL1, VWA5A, VWCE, VWF, WASF1, WDR77, WDR81, WEE1, WIF1, WIPF1, WIPI1, WNK1, WRAP53, WSB2, WWTR1, XAB2, XBP1, XPO1, XRCC6, YARS1, YBX3, YWHAB, YWHAE, YWHAQ, YWHAZ, YY1, ZBED3, ZBTB8A, ZBTB8B, ZC3H11A, ZC3H12C, ZC3H3, ZDHHC3, ZEB1, ZEB2, ZFAND5, ZFP36, ZFP36L1, ZFYVE9, ZG16, ZKSCAN1, ZMAT3, ZMIZ1, ZMYM1, ZMYM2, ZMYND19, ZNF160, ZNF180, ZNF207, ZNF217, ZNF273, ZNF292, ZNF33B, ZNF385B, ZNF449, ZNF473, ZNF496, ZNF606, ZNF607, ZNF627, ZNF641, ZNF654, ZNF711, ZNF768, ZNF862, ZSCAN21, ZWINT
